Source: Rummagene, which extracts columns of genes from supplementary tables. Genes are given as human symbols even where the study used another organism, and not in the table's order.

Genes (121): GJB2, EPS8L2, KCNE1, TMTC4, HOXA2, KCNJ10, LOXHD1, SIX1, ATP2B2, COL11A2, COL9A1, MSRB3, EYA1, DMD, CLPP, SOX10, HOMER2, COCH, TECTA, ACTG1, CLRN2, EYA4, TCOF1, TRIOBP, WBP2, EDN3, MPZL2, ESPN, SMPX, SLC26A4, CDH23, MARVELD2, SYNE4, SLC12A2, OTOF, USH1G, CLRN1, GJB6, PAX3, GJB3, TMPRSS3, GRXCR2, MYO15A, HGF, ATOH1, DIAPH3, USH1C, CLIC5, GAS2, HOXB1, LHFPL5, CRYM, OTOG, MYO3A, ESRRB, KCNQ4, COL11A1, RIPOR2, CLDN14, PLS1, GIPC3, FOXI1, HARS1, KITLG, PTPRQ, EPS8, COL4A3, KCNQ1, MAP1B, TMC1, CHD7, TPRN, PDZD7, GSDME, PPIP5K2, ADGRV1, NDP, ST3GAL5, MYO7A, OTOGL, COL1A1, STRC, COL9A2, SLC26A5, PJVK, SLC7A8, TMIE, GRXCR1, ROR1, PCDH15, GPSM2, REST, SPNS2, S1PR2, PEX1, BSND, CABP2, CIB2, CDC14A, EDNRB, POU4F3, MYO6, SLITRK6, MYH9, SLC17A8, P2RX2, ILDR1, USH2A, MITF, RDX, SERPINB6, COL9A3, POU3F4, CEACAM16, OTOA, ELMOD3, CLDN9, COL4A4, WHRN, GLI3, LRTOMT
Column: media-2.xlsx-Supp_Table_3A-Unnamed_3
Caption: aligned to GRCh38 using Hisat2.0 (Kim, Langmead, and Salzberg 2015), following quality control steps (**Suppl. Table 1**)

Genes (121): CLPP, MYO15A, BSND, HOMER2, KITLG, ROR1, SLC26A5, SLITRK6, TRIOBP, EYA4, S1PR2, POU4F3, MYO3A, MPZL2, KCNQ1, LRRC51, CRYM, EDN3, TMTC4, SERPINB6, SIX1, LHFPL5, RDX, EPS8, MARVELD2, SLC12A2, HOXB1, NDP, USH2A, CABP2, TMC1, RIPOR2, OTOGL, MSRB3, COL4A4, GJB2, COL11A2, PTPRQ, CIB2, SLC17A8, KCNJ10, COL11A1, HGF, P2RX2, GRXCR2, GPSM2, KCNE1, PAX3, LOXHD1, PDZD7, CLIC5, EPS8L2, CHD7, DIAPH3, CLRN1, STRC, TPRN, ADGRV1, POU3F4, ATP2B2, EYA1, KCNQ4, SPNS2, ESPN, PPIP5K2, COL9A2, CEACAM16, COL9A3, EDNRB, HOXA2, PEX1, CDC14A, ATOH1, CLDN14, GRXCR1, TMIE, TMPRSS3, ACTG1, MYO6, COL4A3, ELMOD3, GJB3, ILDR1, COL1A1, TECTA, OTOF, GSDME, SOX10, MYH9, DMD, USH1C, MITF, ST3GAL5, MAP1B, SLC26A4, GJB6, FOXI1, COL9A1, CLDN9, GIPC3, PLS1, OTOG, PJVK, WHRN, PCDH15, CLRN2, USH1G, REST, CDH23, TCOF1, GLI3, WBP2, HARS1, MYO7A, SLC7A8, ESRRB, SYNE4, SMPX, COCH, OTOA, GAS2
Column: media-2.xlsx-Supp_Table_3A-Unnamed_4
Caption: aligned to GRCh38 using Hisat2.0 (Kim, Langmead, and Salzberg 2015), following quality control steps (**Suppl. Table 1**)

Genes (67): ADCY1, TMEM132E, SLC22A4, SEMA3E, DCDC2, TBL1Y, TUBB4B, ARSG, TJP2, GJE1, SLC52A3, SLC52A2, GREB1L, TXNL4A, AMMECR1, TWNK, COL4A6, ESRP1, OSBPL2, PNPT1, SNAI2, CCDC50, TNC, PSMC3, GGPS1, MIA3, NARS2, TRRAP, NLRP3, BDP1, RMND1, HSD17B4, PRORP, COL4A5, POLR1D, TRMT10C, PRPS1, USP48, AIFM1, PTPN11, IFNLR1, MET, PRKCB, DMXL2, TBC1D24, DSPP, WFS1, DIAPH1, MYH14, GRAP, PEX6, GAB1, DIABLO, MEPE, CD164, POLR1C, GJB1, KARS1, SCD5, HARS2, GRHL2, SIX5, TSPEAR, ERAL1, PDE1C, LARS2, MCM2
Column: media-2.xlsx-Supp_Table_3B-Unnamed_2
Caption: aligned to GRCh38 using Hisat2.0 (Kim, Langmead, and Salzberg 2015), following quality control steps (**Suppl. Table 1**)

Genes (66): TXNL4A, TRRAP, SCD5, GGPS1, TBC1D24, SNAI2, DSPP, TSPEAR, DMXL2, ARSG, HSD17B4, TRMT10C, POLR1C, MEPE, DIAPH1, ERAL1, CD164, ADCY1, USP48, TUBB4B, MCM2, BDP1, PTPN11, PRORP, GJB1, TBL1Y, GRHL2, POLR1D, KARS1, SLC22A4, AMMECR1, COL4A6, SLC52A3, TJP2, GRAP, NARS2, MYH14, IFNLR1, OSBPL2, PRPS1, COL4A5, GJE1, TNC, GAB1, SEMA3E, LARS2, RMND1, DIABLO, PEX6, TMEM132E, PDE1C, PRKCB, PNPT1, MET, MIA3, WFS1, CCDC50, HARS2, SIX5, ESRP1, SLC52A2, NLRP3, AIFM1, TWNK, DCDC2, PSMC3
Column: media-2.xlsx-Supp_Table_3B-Unnamed_3
Caption: aligned to GRCh38 using Hisat2.0 (Kim, Langmead, and Salzberg 2015), following quality control steps (**Suppl. Table 1**)

Genes (501): MMP14, RAB11FIP3, XIRP2, GFI1, LGALS3, ESRRG, IKZF5, TGIF1, EDNRA, SFSWAP, PEX3, AAK1, KIT, IDUA, IDS, CTNNB1, INSM1, BICD1, CDC37L1, FBXO33, ANKRD24, ATP6V0A4, SLC19A2, CACNA2D3, ALMS1, RAP1GAP2, PAX2, FBXO11, MCIDAS, RGS12, RPL38, SALL1, BAIAP2L2, OCLN, ERCC1, FGFR1, CSNK1G3, SLC1A3, NOG, NEU1, FHOD3, POLG, PGAM5, EWSR1, SPRY2, SYNCRIP, SCARB2, APP, POU1F1, ERCC6, DDR1, TNF, CGA, MED28, HOXA1, FADS3, MYO18B, SCUBE3, RRBP1, RAF1, OTX1, MYCN, CAMSAP3, ABHD12, KCNK5, MBP, MAP3K4, SHANK2, KIF3A, CDCA5, TMCO6, STK11, ERCC8, ELMOD1, TBCE, ITGA8, GGA1, CYS1, NOTCH1, MAFB, PRRC2C, SLC9A6, ESPNL, IRS1, ENPP1, FAM107B, USP30, IKZF2, FIGN, ATG4B, PMP22, SLC4A11, CELSR1, PPP1R14A, ARSB, MED25, DLX1, ABLIM2, BLVRB, MKRN2, FSCN2, SORCS2, ADIPOQ, PPP2R5E, DNM3, ZNF24, THRB, DBNL, ISL1, CIMAP1D, SRRM4, CSF1, MKKS, LMX1A, LARGE1, GATA3, SLC12A6, SLC4A10, OTOS, SCN8A, PTEN, MAZ, CHRNB2, ARV1, FGFR2, BDNF, APAF1, CACNB2, CXCR2, HMX3, RELCH, FAS, HCN1, AGAP1, SYNJ2, NECTIN3, ZCCHC14, MAP1A, DYNC1LI1, MCPH1, DOCK9, LIN28B, THRA, NEK5, FBXL8, MYC, GABRA5, VTI1A, GAS2L2, MDK, PAX8, LFNG, LAMA2, CDKN2D, TUB, NEUROG1, CDC42, MYH1, FTL, LRP2, ARHGAP21, EMX2, APOE, AHSG, SNAP91, P3H1, DNAJC14, PRRX1, FOS, TGFB2, PPFIA3, SETD5, NOXO1, GABRB2, KLHL18, PHF20, BMI1, HES5, PNOC, DNASE1, SOX2, RBPJ, DNAJC5, MINAR2, THBS2, RTN4, TRIM37, PPM1A, CDC50B, SUN1, FOXG1, PHF6, MAG, CBLN3, EPHB2, ZFYVE26, ADGRB1, IGF1, ACVR2A, TGFA, ERBB4, DCLK1, TMPRSS2, CYBA, YWHAH, PLCB4, MCOLN3, ATOH8, NTN1, SMARCC2, PRMT9, LMO4, PHEX, UBE2W, CETN2, AP1G1, MAP1S, SNAP25, FGFR3, RET, NGFR, GGT1, CACHD1, PCYOX1L, QKI, CLUH, NLK, BPIFA1, SLC4A7, SOD1, FAM20C, NFATC3, TRPV4, TPO, KLC2, BHLHE40, GUSB, ALDOC, IL1R2, GNE, PTCHD1, PSAP, IFT20, FBXO41, HERC1, ATP2B1, NAV2, JAG1, METTL5, EPHB1, OXGR1, U2AF2, MPDZ, KLHDC7B, TRIM39, SALL4, ADAMTS15, SH3PXD2B, BBS4, KIF5A, DNMBP, BARHL1, CACNA1D, NHERF1, UCN, USP53, CDK5RAP1, GPX1, RFXAP, TMEM145, PHF3, CSNK1G2, DCTD, SLC7A11, LMNA, LSM1, TBX18, C2CD2L, FBXO2, CTSD, NISCH, ZEB1, CCN5, SLC4A2, OXSM, TMEM135, NRP1, CPLX1, MPV17, AP3M2, OTOP1, PLIN4, NR4A3, CASP3, ANKRD11, GPR50, FRS2, ARSA, BLOC1S4, DNM1, BSN, SELENOK, ASIC3, SLC30A4, DUSP6, ACSL4, LRIG1, GPR156, NOX3, TFAP2A, RERE, EPN3, ACAN, TOX, FBXO24, TRAM2, CEP85L, CDKN1B, CLDN11, AP3D1, USP42, FGF20, UBE2G1, CKB, FOXO3, COL2A1, BMP4, ACTB, SRSF7, ATP8B1, WARS2, UBE2B, GET1, SCAMP2, LRIG2, WDTC1, KIF13A, NECTIN1, EMB, MCU, PKHD1L1, TTC8, ARHGAP29, LDHB, TESK2, NFKB1, DIO3, SEMA3F, CACNG2, NTRK3, GPR152, ESR2, NR2F1, PRKRA, SGMS1, NTRK2, EPYC, RB1, CAPZB, NEDD4L, NIN, PCP4L1, CCDC92, BAP1, EPHB3, ZNF775, BLOC1S6, SPRED1, LRRTM3, SLC5A5, KCNA10, SPTBN1, PANX1, HIRIP3, MANF, OSBPL8, CHRNA9, EFNB2, ACTL6B, AHRR, TNFRSF11B, DUOX2, ZNF469, FGF3, CAMLG, CDK14, STRN, VANGL2, PAX9, NEUROD1, WDR45, PLSCR5, LRIG3, KLK5, OC90, AXIN1, NTF3, NAGLU, GATA2, MREG, DVL3, IRS2, FERRY3, IFT56, KCNJ13, ATP6V1B1, AFAP1L2, MIF, CSF1R, KL, GJC3, FBXL15, SCRIB, PKD1, HES1, KRTCAP2, USP39, HCN2, CYP17A1, CES1, SOX9, NPR3, UBE3B, HMX2, SOBP, MOS, HPN, POU4F1, CHD4, MECOM, CLEC16A, DLX5, IL10RA, AQP4, HIPK3, PTN, ADIPOR1, GBX2, FZD4, BBS1, GOLPH3, YWHAE, NF2, BLOC1S5, PROP1, PTPN6, SLC12A7, USP43, CIMIP2B, BCL2, SLC7A14, DUOXA2, TMC2, OPA1, NOTCH3, RAB39B, CS, PLAG1, FST, CSTB, TECTB, MGRN1, HOXB2, XPA, JAG2, ATF2, PTK7, FGF23, KCNMA1, CXXC1, LATS1, ERLEC1, ATP8A2, SMS, MAP3K1, DIO2, NPC1, SPTBN4, BRD2, LMO7, TBX1, TBX10, CEP250, PAK1, CCDC88C, LSM14A, SLC44A2, TMEM51, ELMO3, ASPN, PRDM16, LBH, CORO1C, CFH, AP3S1, GRID1, NPTN, IFT88, EPHA4, GABRB3, TSHR
Column: media-2.xlsx-Supp_Table_3C-Unnamed_3; media-2.xlsx-Supp_Table_3C-Unnamed_4
Caption: aligned to GRCh38 using Hisat2.0 (Kim, Langmead, and Salzberg 2015), following quality control steps (**Suppl. Table 1**)

Genes (276): ABO, LAIR2, AFAP1L2, ADAMTS13, COL9A3, TCIRG1, MLXIPL, NTN5, C1GALT1C1L, OSBP2, DCAF4, RPL3L, CFTR, TTN, MPDZ, SLCO1A2, PFAS, SKA3, ADCY4, DNAH7, PNLIPRP3, DNAH2, TNK1, GKN2, KRTAP11-1, NVL, BLTP1, KBTBD8, DEF8, ERCC4, SCCPDH, ADGRV1, NID2, TLR5, TOR1B, KPNA2, FAM81B, CCDC68, PLBD1, AVPI1, CDRT15, ASB2, NTRK1, TYK2, LSS, STKLD1, DMD, MYOF, CAPN1, TRIM16, TAS2R43, EXOSC3, GCSAML, CMA1, OR5AR1, DNASE1L3, DEFB104B, LAMB2, CFAP77, ANXA11, PITRM1, ABCA4, MYO15B, SDR42E2, NTSR1, MARCHF8, SKIC2, NAV2, TACC2, DYNC2H1, MOK, RYR1, MYH7B, LOC114841035, CNTNAP4, HGH1, COG4, F5, IL17RB, ELN, TTLL1, RTL9, STAMBPL1, TRERF1, PATJ, CELSR1, ACAA1, SLC5A4, PRSS55, WDR55, GTF3C1, POLQ, U2AF1L4, ALG8, CCDC85A, MUS81, SEC16B, POLR1B, ENDOV, RD3L, GPAT3, ELMO3, ARHGAP21, TARBP1, ACTR3C, PKD1L2, C9orf43, SNCAIP, NRG1, RRP15, HMCN2, VWF, KRT33B, MS4A5, ASTN1, TIGD3, DUOX2, BORCS5, TUBB1, RGSL1, SCUBE2, GSAP, LOXHD1, ATP10A, MUC6, LRP5, CBY2, MGAM2, NEBL, CETP, CLTCL1, DNAH11, MADD, DNAH6, DNAH3, SVEP1, JUP, LMO7, ABCC3, ZDHHC12, HKDC1, DLG1, CEP120, CNTLN, TPMT, CFAP100, ZNF77, COL6A6, YJU2B, ODR4, OR8I2, RHPN2, TUBA8, MED16, PCNT, MYO1H, COL18A1, ACIN1, NDUFV3, LRRC9, MC1R, ASCC3, PCMTD1, SDCBP2, CDH23, GEMIN5, NPHS1, KRT5, TTC27, OR4S1, DLL3, MYH8, OR5M11, DCHS1, CCHCR1, MYO18B, CCDC93, CRYBB3, ABCA10, LYLDT1, L3HYPDH, ATP2C2, SYNE2, BTNL2, LMOD3, MAPK6, OR8H2, SLC39A11, NEB, PLXDC1, COL6A3, AQP12B, ETFA, LPA, DNAH17, AGRN, CRYBG1, OVCH2, MIOX, STARD3, USP8, WDSUB1, TTLL3, HLA-A, DNAAF4, DHRS4L2, CYP24A1, PGM1, CDC27, TLN2, NOC3L, TTC21A, TEX51, ITSN2, VWDE, KRT74, XRCC1, CPNE1, FANCI, UBE3B, ERV3-1, SAT2, P3H3, PPID, ANO10, CHAT, FMO2, VPS13C, ZFPL1, EXO1, PLEKHG7, OR8U3, VWA3B, OR1D2, OPRM1, MGMT, ALOX15B, PRAMEF2, KIRREL2, CAPN8, OR56A5, EFCAB13, PEX26, ENGASE, DNAH1, FIRRM, ZNF608, PKHD1L1, FKBP2, UBASH3A, MAST2, CYP2A7, PABPC1, DNAH10, LAMA1, STK36, KAT14, FBLN1, CACNA1S, IGSF9, MIEF1, P2RX7, CDHR1, ABCA13, ZRANB2, ACTR1B, HPS1, LRBA, TTC3, TNC, RASAL1, RGS11, MYOM1, ABCB8, DNAH5, CLGN
Column: media-2.xlsx-Supp_Table_4-Gene_ID
Caption: aligned to GRCh38 using Hisat2.0 (Kim, Langmead, and Salzberg 2015), following quality control steps (**Suppl. Table 1**)

Genes (278): MYO15B, ELMO3, MOK, STK36, CAPN1, ASB2, RHPN2, ATP2C2, NTSR1, ENDOV, OPRM1, ALG8, DCHS1, PFAS, PABPC1, SVEP1, HGH1, DNAH11, NVL, DLG1, HMCN2, MED16, TLN2, MARCHF8, FIRRM, ABCC3, PRSS55, CNTNAP4, UBASH3A, PGM1, GKN2, GSAP, RPL3L, MC1R, POLQ, ODR4, SDCBP2, CDH23, TCIRG1, TUBA8, EFCAB13, PLEKHG7, ABCA10, NTN5, CLTCL1, CYP2A7, ABCA13, TPMT, ZNF608, MT-ND5, EXO1, STAMBPL1, PKD1L2, CHAT, EXOSC3, USP8, XRCC1, MYH8, CDHR1, CAPN8, BLTP1, C9orf43, MIOX, PNLIPRP3, CCDC93, TNK1, LAMB2, AQP12B, CELSR1, JUP, SLCO1A2, ZFPL1, ABO, SCUBE2, AVPI1, OSBP2, OR56A5, ANXA11, ADGRV1, ARHGAP21, ASCC3, IL17RB, TTLL1, ZDHHC12, LRBA, MLXIPL, GCSAML, LSS, PCMTD1, FANCI, MAPK6, COL18A1, SLC39A11, MYOM1, COL6A6, C1GALT1C1L, COL9A3, TTC3, OR1D2, AFAP1L2, SLC5A4, OR8H2, GPAT3, CFAP77, MAST2, ERCC4, TTN, DNAH2, MT-ATP6, LPA, ACAA1, DNAAF4, NEB, NPHS1, ATP10A, DNAH1, MUC6, DNAH10, DNAH5, ACTR3C, SKA3, ETFA, BTNL2, RTL9, WDSUB1, OR5M11, RASAL1, LYLDT1, LRRC9, NOC3L, DCAF4, TARBP1, F5, CCHCR1, FMO2, OR8U3, STARD3, MGAM2, TTC27, P2RX7, RGS11, CBY2, DYNC2H1, CCDC68, TUBB1, VWF, PRAMEF2, ADCY4, PITRM1, CDRT15, CEP120, KRT33B, ZRANB2, UBE3B, CFTR, PEX26, MYO18B, KRTAP11-1, VWDE, COG4, SDR42E2, NTRK1, MIEF1, MYH7B, DLL3, MYOF, FBLN1, DEF8, LOXHD1, PATJ, PKHD1L1, KPNA2, ALOX15B, YJU2B, TACC2, LMO7, TRIM16, CRYBB3, TTC21A, IGSF9, CFAP100, CMA1, MT-CO1, TTLL3, NEBL, RRP15, RD3L, WDR55, MT-ND2, FAM81B, NID2, TOR1B, MS4A5, NAV2, HPS1, NRG1, CYP24A1, SCCPDH, STKLD1, RYR1, MT-CO3, CCDC85A, CETP, ERV3-1, PLXDC1, LRP5, ENGASE, VWA3B, L3HYPDH, DNAH6, ADAMTS13, CACNA1S, DEFB104B, NDUFV3, MUS81, CLGN, DNAH17, CPNE1, CDC27, DUOX2, SYNE2, ABCA4, OVCH2, LAIR2, HLA-A, ACTR1B, HKDC1, SNCAIP, LAMA1, ASTN1, MGMT, TNC, RGSL1, ACIN1, MPDZ, PCNT, MT-CYB, ANO10, COL6A3, DMD, P3H3, CNTLN, OR8I2, TLR5, OR5AR1, KRT5, ELN, SKIC2, TRERF1, SEC16B, TIGD3, U2AF1L4, ABCB8, SAT2, DNAH3, VPS13C, LMOD3, BORCS5, PLBD1, AGRN, MYO1H, DNASE1L3, TYK2, MADD, KIRREL2, POLR1B, ITSN2, TAS2R43, GEMIN5, OR4S1, DNAH7, KRT74, PPID, KBTBD8, FKBP2, DHRS4L2, ZNF77, GTF3C1
Column: media-2.xlsx-Supp_Table_4-Gene_name
Caption: aligned to GRCh38 using Hisat2.0 (Kim, Langmead, and Salzberg 2015), following quality control steps (**Suppl. Table 1**)

Genes (421): OSGIN1, ZDHHC1, EIF5B, KATNIP, SLC39A2, DOCK8, NEUROD4, APOE, ZMYM3, SCCPDH, KIF18A, PAM, SH3PXD2B, ALDH16A1, ANO4, CAPN13, SORBS2, PIK3C3, SYNE1, IL17RB, PKHD1L1, EVA1C, TPMT, MTMR11, GBP6, CRYBG1, CACNG6, RDH11, LRRC51, LAMA4, CFAP77, UNC93A, KLHL8, VPS13C, SERPINA1, TIGD3, UNC13B, NID2, DUSP5, MINAR1, CLN3, TSG101, IGSF9, NSDHL, ACIN1, ASTN1, SCIN, HYDIN, NBPF3, CCDC81, STAMBPL1, VIT, CUBN, GAN, TOE1, DNAH8, WNT5B, POU6F2, HCFC1, CACNG4, ALPK2, ECM1, CYP2D6, PCIF1, FLNC, MGAT4B, POMGNT1, POLR1B, DSP, SPTBN5, VAT1L, FASTKD5, CDH15, DHX57, P2RX6, ARSA, NOS1, FXR2, NDUFV3, NBAS, MSANTD2, SLC22A6, TET2, CLEC7A, PIGO, SAT2, TMC8, GPSM2, TRAP1, USP8, CDS2, HOXC13, R3HDM1, ABCB6, PLEKHG5, STAP2, FMO2, KRT38, RASA2, ATP10A, CDX2, GSDMA, KAT14, TAAR2, FANCI, RTL9, TMEM132E, ADAMTS14, LRP4, ADAMTS13, PKDCC, OR1J1, SQLE, LZTS3, CAPN8, ETNK1, ATP13A5, MUC16, TG, DLG1, TOMT, ZFP36, MNS1, KCNK6, CABIN1, GNB3, TACC2, SDK2, OR1Q1, SACK1C, TUBB1, SKA3, LOC114841035, COL18A1, ITSN2, ASB2, ABCE1, BORCS5, LILRB4, MGMT, TYSND1, USP31, ABCC11, CCHCR1, GTF3C1, TCN2, ATP2C2, PLCG2, PRRC2A, SLC2A8, TOGARAM1, ANO10, MMP8, UMODL1, LPO, TRIM47, TXNL4A, BCL11B, C1QTNF9, PANK3, SYNE2, DPP4, S1PR3, SPPL2A, LILRA1, RPL3L, BRF2, CKAP2L, MAPK6, OR5M11, INTS7, LIMS1, EPHB2, NRDE2, UTP23, MVB12A, DNAH11, SVOPL, CNTNAP3, FAM50B, LSR, GNAT2, SLC15A1, FKTN, IFT46, G6PD, CA5A, GREB1L, SEMA6D, DISP3, ELN, AQP12B, PEX6, SLC5A4, ABHD12B, FAM13B, CPNE1, BMS1, WWTR1, GOLGA3, ATM, GSDMC, MYH7B, BHMT, CAND1, TRPM6, ACACB, CCDC73, WWC3, CLTCL1, CEP350, STKLD1, CHAT, MLPH, GCSAML, MAST2, TBX22, OR8U3, DRC1, TMEM270, MYC, CDNF, AK2, VWDE, CENATAC, TDRD1, TSEN54, GFAP, TBX15, LGR4, HTT, RNF128, DNAH12, DHRS4L2, OTOGL, SCEL, TEP1, GLI2, ARHGAP5, MPST, CIMIP2B, FLT4, PATJ, HPS1, CYP2A7, MYO18B, DYSF, MRPL37, LTBP2, CCDC88C, PPM1J, AMPD1, COMP, ISX, SLC6A18, TTC27, PET100, MRGPRX3, PDE11A, PIBF1, KRT31, PKP3, KRT33B, FRMD4A, ECHDC3, POLQ, GKN2, IFNLR1, PRSS55, OR8I2, SGIP1, NHSL2, ELP1, ABHD16B, FKBP2, PLSCR1, DNAAF4, LRBA, TRIM65, ATP6V0A2, LLGL2, MYO1C, HERC1, KMT2C, MT1E, IKZF1, COL6A3, WDR17, CCDC85A, ERCC4, KMT5A, SHQ1, METTL22, FAM171B, UGT2A1, TMC6, PDE4DIP, MICU2, GSAP, CD200, SERINC2, ATXN2L, DHDH, DHX58, NRAP, MC1R, GLI1, DEFB104B, PABPC1, GALC, OR52N2, SCUBE2, SP100, PPP1R26, PRR5L, ZZEF1, GPRC6A, METTL2B, BEST3, DSCAML1, MSANTD1, PTH2R, RPH3A, EP400, ZFHX3, EVA1A, ACAA1, DLEC1, CBY2, TTN, MAN2A2, TPPP2, PLXNB3, LTBP1, AQP10, APMAP, RBMX, CHD1L, L3HYPDH, DNAH3, SMC2, C4orf50, GORASP1, EPG5, OSBPL1A, GPCPD1, MICAL2, SAG, STAG3, AP2A2, CHST8, ACTR1B, SRCAP, EDRF1, DNASE1L1, EXO1, TNC, PLXDC1, PKD1L2, COL15A1, AARS2, ATG4D, ABCC3, SORL1, FAM8A1, SLC44A4, ANKLE1, ALDH4A1, LMAN1L, CHRNA3, ANK1, OR8H2, USP6, NOTCH1, CCNF, XIRP1, ARMC3, CHMP4C, PSEN1, CACNG8, ADAMTS17, MOCS2, RASAL1, CCDC7, PLLP, DGLUCY, PLBD1, DNAH1, DNASE1L3, NFIL3, SYNJ2, ABCB8, CPA6, ABCA7, TP53BP2, C2CD3, DNAJC21, C3, MYPN, COL11A2, TNFRSF21, DGAT1, CSF2RB, PDCL3, WDFY3, MOK, CD109, NPFFR1, PSORS1C2, AGER, ASCC3, CPAP, IL17F, ANXA11, CLIP1, CACNB3, C1orf105, ABCB5, MMP14, SLC22A5, GRIN3A
Column: media-2.xlsx-Supp_Table_5-Gene_ID
Caption: aligned to GRCh38 using Hisat2.0 (Kim, Langmead, and Salzberg 2015), following quality control steps (**Suppl. Table 1**)

Genes (419): EPG5, PLLP, ABHD12B, SLC2A8, IL17F, ANK1, SYNJ2, CD109, OR8U3, ZMYM3, LIMS1, USP8, DSP, CPNE1, TOE1, PAM, CCDC81, TACC2, BEST3, LPO, ECHDC3, AQP10, CDH15, PSEN1, PSORS1C2, EVA1A, ARMC3, CAPN13, SERPINA1, MICAL2, PRSS55, GALC, TXNL4A, G6PD, TSG101, SORBS2, PIK3C3, TMC6, BORCS5, UNC13B, IKZF1, UGT2A1, PTH2R, ABCB5, NSDHL, NRAP, VAT1L, NEUROD4, R3HDM1, DNAJC21, ASB2, DSCAML1, LOC114841035, KMT5A, VPS13C, CCDC7, EVA1C, TUBB1, SP100, CCHCR1, PKD1L2, TTN, CLIP1, GTF3C1, GCSAML, EP400, ATP6V0A2, DNASE1L3, TNFRSF21, CAPN8, AQP12B, EDRF1, OR1J1, LRP4, HPS1, STKLD1, SQLE, GSDMA, TYSND1, MVB12A, VIT, CACNG4, DEFB104B, ERCC4, TRAP1, TSEN54, UNC93A, GSDMC, KMT2C, TRIM65, GNAT2, MYC, CACNB3, MTMR11, LRBA, POU6F2, PIBF1, ABHD16B, USP31, XIRP1, KIF18A, L3HYPDH, PDCL3, ACAA1, EIF5B, SCEL, MRGPRX3, PET100, HTT, EPHB2, ARHGAP5, TNC, WDR17, C1QTNF9, GORASP1, MGAT4B, AP2A2, MOCS2, NFIL3, C1orf105, MYH7B, C2CD3, NID2, PEX6, OR5M11, RNF128, MSANTD2, LILRA1, DNAH11, PLBD1, FLNC, CFAP77, CPAP, RPH3A, AK2, LSR, PDE4DIP, VWDE, NPFFR1, IFNLR1, LGR4, PRRC2A, GAN, SCCPDH, DLEC1, ACIN1, DRC1, DNAH3, WWTR1, APOE, CCNF, CLN3, PABPC1, POLQ, PKHD1L1, DHX57, BMS1, AARS2, TG, ASTN1, CDX2, KRT33B, MICU2, GPCPD1, KRT38, SVOPL, GRIN3A, CHMP4C, CLTCL1, SORL1, FKTN, FRMD4A, MT1E, OSGIN1, MMP14, PIGO, FKBP2, CCDC88C, SRCAP, CSF2RB, ABCB6, DYSF, KLHL8, IFT46, DGAT1, FAM171B, SACK1C, FMO2, SYNE2, CHAT, COMP, BHMT, C3, PPP1R26, LTBP1, POLR1B, OR1Q1, TPMT, CEP350, DGLUCY, TMC8, FAM13B, ITSN2, TPPP2, COL15A1, OR8I2, NHSL2, RBMX, STAMBPL1, ASCC3, ARSA, ANXA11, ABCC3, SYNE1, TEP1, SH3PXD2B, SLC22A6, ZFP36, OR8H2, METTL2B, CAND1, DNAAF4, SPPL2A, SLC6A18, IL17RB, PRR5L, GBP6, RASAL1, GSAP, UTP23, LTBP2, TRPM6, NRDE2, METTL22, GFAP, CACNG6, MPST, S1PR3, SLC5A4, GPRC6A, ELP1, PLCG2, OSBPL1A, LLGL2, GKN2, OTOGL, TCN2, NBPF3, ABCE1, ADAMTS14, CENATAC, HOXC13, WNT5B, CBY2, MYPN, TAAR2, WWC3, NOS1, ATP13A5, SHQ1, COL18A1, PKP3, SKA3, TDRD1, NOTCH1, TBX15, SLC44A4, FANCI, DOCK8, MAPK6, GLI2, STAP2, MC1R, CYP2A7, ADAMTS13, MMP8, TBX22, FAM50B, DLG1, SLC39A2, CD200, OR52N2, CA5A, GOLGA3, ATP2C2, ANO4, ATP10A, PKDCC, SERINC2, ALPK2, ANKLE1, GNB3, ABCB8, DHRS4L2, SPTBN5, SDK2, KRT31, RTL9, TET2, SEMA6D, CLEC7A, APMAP, ZDHHC1, HCFC1, FXR2, CDNF, ADAMTS17, MOK, SCUBE2, DNASE1L1, DPP4, SLC22A5, EXO1, MUC16, RDH11, FAM8A1, WDFY3, TOGARAM1, GPSM2, DNAH12, LILRB4, CABIN1, PLEKHG5, MGMT, CHD1L, MYO1C, POMGNT1, ACACB, MYO18B, NBAS, ETNK1, ZZEF1, DNAH1, DNAH8, MT-ND2, PCIF1, P2RX6, TTC27, ALDH16A1, LAMA4, LMAN1L, DISP3, GLI1, CNTNAP3, INTS7, ZFHX3, ECM1, TRIM47, PDE11A, ALDH4A1, KATNIP, COL6A3, CHRNA3, TMEM132E, COL11A2, ABCC11, DUSP5, IGSF9, MLPH, FASTKD5, ATM, PLXDC1, MAN2A2, AGER, CCDC73, CHST8, UMODL1, ANO10, KCNK6, USP6, FLT4, ISX, CUBN, SAT2, MNS1, CKAP2L, CYP2D6, MRPL37, CACNG8, PANK3, ATG4D, CIMIP2B, MAST2, MINAR1, NDUFV3, PLXNB3, MSANTD1, ACTR1B, BCL11B, TP53BP2, SAG, MT-CYB, HYDIN, RASA2, CPA6, TIGD3, ATXN2L, AMPD1, HERC1, SCIN, BRF2, DHX58, SMC2, ABCA7, CCDC85A, SLC15A1, GREB1L, ELN, DHDH, CDS2, RPL3L, TMEM270, LRTOMT, SGIP1, PPM1J, STAG3, C4orf50, PLSCR1, PATJ
Column: media-2.xlsx-Supp_Table_5-Gene_name
Caption: aligned to GRCh38 using Hisat2.0 (Kim, Langmead, and Salzberg 2015), following quality control steps (**Suppl. Table 1**)

Paper: PMC10168485
